Paper: PMC13696031
Gene lists read by software from the paper's tables and supplementary files (Rummagene). Names were converted to human gene symbols, whatever the organism studied; row order is not kept.

Column: v1.xml-TABLE_5-Gene
Genes (10): IRF6, FOXE1, MSX1, CDH1, TGFB3, MTHFR, VAX1, TGFA, MAFB, BMP4

Column: DataSheet3.xlsx-Sheet1-Gene_Symbol
Genes (1714): WDR19, PAX8, SRSF1, ERCC3, FRMPD4, SPG7, KIAA0586, ASB10, CCL2, ANK3, WNT5A, COL11A1, MUC1, HNF1A, POLR1C, GTF2H5, WNT1, VSX2, SLX4, ARHGEF9, ALX1, SPAG17, KATNB1, PPM1D, CHM, LOX, RIPK4, NAT1, NKX2-5, TIMP3, WNT7B, IMPG2, CDH15, KIF3A, CSPP1, COL8A1, SPPL2C, OSR2, ATP7A, GRHL3, THOC6, ZFP36L2, NIPBL, SET, GDF1, MAN2B1, TRIM2, SCARF2, MAP3K7, TCF3, AGTR2, MAT2A, SLC10A7, TBC1D23, LPIN2, ROR2, SOX10, TMEM237, BCL11B, ALX4, KAT6A, PKP1, PRKAR1A, MEF2C, NIN, CCDC88C, RAD51, ADAM17, CRTAP, KLHL7, KARS1, ST3GAL3, KRT8, PROK2, HPRT1, IBSP, ARL13B, CUL4B, GDF6, PIGB, COL1A1, BBS12, ANKRD24, TENT5A, RTL1, ELANE, CEP104, SMARCA2, ACAN, NAT2, CRBN, IKZF3, MESP2, TMEM107, VWA8, UBE3A, EGFR, EVC2, MSX1, CYP17A1, MYH7, BMPER, SUMF1, YAP1, PIGK, DLG3, ASAH1, TSC1, ALDH1A2, SOX6, ABCB6, ADAMTS17, TRAPPC11, FKBP10, MSRB2, ERCC4, DSC2, HAX1, MED23, GSX2, RRAS, KIDINS220, FAM161A, GHR, BMP1, FOXG1, SNRPN, SMAD2, LEPR, COL9A1, RUNX3, NTN1, ARL13A, WFS1, CRYBB3, NPY, TSC2, RET, DLL1, NEUROD1, STAT1, PEX2, RHOBTB2, FTSJ1, KRTCAP3, CD44, POU4F1, SETBP1, DSP, ADAT3, XPO5, TSEN34, FGF22, MECP2, PLAGL1, PEMT, PAX7, PVR, TBX22, STAT3, TTC21B, SIX6, USH1C, SLC9A6, POMC, MYF5, SALL2, BBS7, SF3B4, CNGA1, CNGB1, KIF7, IFT172, CRELD1, EFNB1, DYNC2I2, CDH23, TIMP2, DYRK1A, APOE, COL9A3, TBX10, AARS1, CDKL5, UBE3B, RAX, ZNF292, LARGE1, WNT6, IQCB1, BORCS8, ARID1A, CEP290, EDN1, FN1, WNT3, BEST1, CCDC28B, MYH2, ZPR1, KDM3B, HKDC1, EIF2AK4, PCNA, ARHGEF38, JUN, LOXL3, EPCAM, SPTAN1, SMAD4, PHYH, SIAH1, CAST, CLPTM1, HIRA, OCRL, TTN, SLC32A1, VRK1, SEM1, NR0B1, CHEK2, TSPEAR, ALPL, MT-CO1, TBX15, NPR2, MPDU1, HNRNPU, SHOC2, SMARCA4, NOBOX, PSMC3IP, RAB8A, ZFX, TMEM38B, KREMEN1, PGAP1, RBM10, COL9A2, FGF8, DMD, DPH1, CEP164, KIF21A, TXNL4A, WDPCP, IL10, ARHGAP29, ARID2, FGF16, DMGDH, HEY2, CD8A, RS1, GJC2, TNXB, ANAPC15, PEX1, TRIP12, MAB21L2, TBX6, CEP135, ZNF431, FOXE3, INS, MSH6, ROM1, BMPR2, WNT11, ABCC6, GK, POMGNT2, GATA6, PPP1CB, JAG2, HDAC6, POMT1, TRMT61A, SRP72, SAMHD1, MED12, NTRK1, MYO19, CHSY1, TMIE, NECTIN2, AIPL1, PAPPA, DYNLT2B, DLGAP1, PAX2, GATA4, CSNK2A1, PSAT1, FBN1, AKT1, NEUROG1, SOX4, SPARC, SASH1, FHIT, NIPA2, NEK9, GNPAT, SASS6, BBS2, CACNA1A, MDFIC, FGFR2, ERN1, VPS37D, QARS1, ROR1, EMG1, PRSS56, FGF7, TGDS, AR, BRIP1, PDE6B, GTF2I, CKAP4, GNAS, HESX1, MYL2, RPGRIP1L, DYNC2I1, KCNQ2, MT-ND3, BBS9, MT-ATP8, FGF1, LARS2, LORICRIN, MYCN, RPGRIP1, OTOF, POU5F1, PLOD2, PKD2, PPP2R5D, PTPN11, STKLD1, DNMT3B, IMPG1, PTEN, OFD1, MAP2K2, IDUA, CYRIA, OTOG, TP63, RDH12, CTSA, INTS1, ABCA3, SLC1A3, TMTC3, ALG3, PHF8, ARF3, CDKAL1, TGFBR2, VPS13B, NF1, PAK3, FBN2, RAF1, RTTN, SH3PXD2A, GJB6, KCNJ11, SCLT1, BCL11A, EXOC6B, PCDH15, SPTLC1, DROSHA, PMS2, ARX, SUMO1, USB1, EXTL3, AMPD2, PTH1R, FGF18, RAD54B, KIF17, MYO7A, ASPH, B9D2, IL4, STIL, TTLL5, GEMIN4, HYLS1, CNGB3, EDA, GRHL1, CEACAM16, NRXN2, DDX3X, MFAP5, EZH2, IL11RA, HGSNAT, TMEM138, ALAS2, KCNJ13, TRIM32, CTNNA1, PIGT, PLA1A, UPF3B, SERPINB6, HOXA2, SLC25A46, LTBP2, HHAT, PAX6, KITLG, SCD5, KIF11, KRT20, PIK3CA, NAALADL2, PIGO, MYC, DLX4, FOXN1, KDM1A, GH1, RAB3GAP1, IL6, DRD2, MSL3, SCAPER, TIMP1, CDT1, CFAP57, SDCCAG8, OTX2, CD274, TFAP2A, SQSTM1, TBX19, ACTG1, HECW2, KIZ, INTU, MMP3, TWIST2, RUNX1, KCNJ2, TWNK, SEMA7A, PITX3, WNT10A, GMPPA, TMEM231, ARMC2, PRPF4, NSMF, TRIO, FREM1, LAMP2, SLC26A2, IGF2, NOTCH2, SMAD6, SRC, ABCA4, DLK1, ABCC1, KCNJ6, ALK, FANCG, BANF1, SLC26A3, IFIH1, HAND2, FANCE, METTL23, PAX3, ACE, STRA6, MTRR, COL12A1, HDAC4, GPR161, ADTRP, HIF1A, GATA1, AP1S2, KANSL1, ESAM, FBLN1, MYLK, TGFB3, CHD4, AIP, IFT43, ABCC8, CD34, TUBA1A, COL4A1, CRP, WASHC5, CHRNG, SHANK3, LACTB, SNCA, CAV1, HGF, LTBP4, DPCD, FRRS1L, CASK, DHH, ADK, VIM, RFX7, PEX6, POLG, PRR12, MNX1, SEC24D, RHO, SP1, FOXL2, CDH7, AK3, EP300, G6PC3, OTC, PIK3R2, HERC2, TBCK, ARSB, EPHB2, SF3B2, TGIF1, AFDN, MCTP2, TBL1X, PNKP, SYN1, PGK1, CKM, COL6A1, SMARCD1, CREBBP, FKRP, TRPV4, PPP2CA, NAA10, GLIS3, PRKACB, COL4A4, PLEKHA7, LEP, GJB4, PAH, CDKN1A, ZIC3, IFT122, TMEM67, VAX2, MID1, SALL4, NSUN2, COL1A2, RMND1, GABBR1, ATOH7, LMX1A, RAB39B, TMTC4, BMP6, PKHD1, ELN, ASH1L, HOXD13, PALB2, STS, CHRNA1, TCTN2, GJB2, RASGRP2, EFEMP2, IARS2, FBXL4, MPLKIP, SNAP29, ASPM, CERT1, CACNA1F, FRAS1, PCYT1A, CTCF, MANBA, POMT2, CRMP1, MTOR, MMP9, RNASEH2B, IFT20, FKBP14, CD19, MAFB, BBS1, BBIP1, MSX2, BMP4, SRY, CEP120, ESRP2, SMC1A, HDAC9, WT1, ADGRV1, FOXC1, TTR, HDAC8, ZFPM2, HNMT, PIGN, POPDC1, USH2A, ARFGEF2, CRX, H3-7, RBFOX3, GPSM2, BGN, PIGQ, VCAN, PTHLH, CFAP410, EFEMP1, MGMT, IL1B, MED13L, BMS1, EBP, TDRP, RARA, WDR45, NKX3-2, NDE1, KRT16, PAK1IP1, ACVRL1, IFNG, MPG, ATOH1, NMNAT1, ERCC2, ENAM, FLT4, SATB2, CYP1A1, ROBO2, TCN1, BMPR1B, RBP4, L1CAM, COL27A1, TRIM37, SLC12A1, SERPINF1, STRC, CLIC5, KDM5C, ALG12, IHH, TAC3, SH3PXD2B, DNAH5, VPS53, SLC2A1, JUP, GLB1, RBM8A, FKTN, IFT38, TAF6, SMOC1, CRB1, CDC6, AGO1, EDN3, CEP83, SELENON, FGF20, RAB18, POLR3B, ARSL, FOXC2, SHH, LRRC37A2, MBD5, AFF2, PNPLA1, CD36, BDP1, ISL1, KRT1, NDST1, SLC9A3, FBXL7, APC, MAMLD1, BAX, FANCM, LMBR1, NIPA1, FKBP6, SHROOM4, TSEN54, GRIN1, RORB, EPHA10, OTOA, ATP6V1B2, ELP4, LHX6, DES, KRT83, ZP2, MEN1, CRB2, RHOA, PPP3CA, DNMT1, COL7A1, SETD1B, KDM5B, CHD7, CRKL, HLA-B, MAOA, TCTN1, LSM2, KISS1R, SNAI2, RSPO4, ARMC9, COL5A1, CYB5R3, EDARADD, EDA2R, PTPRS, HOXA13, FOXF1, ZC3H14, MEOX2, COL4A5, WSB1, B9D1, FZD4, SNAP25, TMEM11, FOLR1, PKDCC, CCDC141, TBL1XR1, TBR1, GABARAPL1, LHX3, ABCC9, PIK3CG, FGF9, DYNC1H1, ESR1, FBXW4, TCTN3, NSDHL, CHAMP1, KRT85, TUSC3, TUBB3, UFSP2, TCN2, JAK2, GLI2, TCF4, BUB1B, PTDSS1, INSR, CNTNAP2, GATA2, CASP3, HLA-A, WNT8A, PCNT, TGFB2, ARL6, SLC27A4, CDK6, MYH14, SREBF1, WDR37, SPTBN1, TNNT3, TRAPPC2, ARL17A, MT-ND1, IQSEC2, TRIM8, ARL3, CTNND2, TRAPPC10, SPRY4, ZIC2, RAI1, DAG1, KCNJ10, GUCY2D, GDF5, LHCGR, ZIC1, SUCLG1, H3-3B, EYA1, RAPGEF2, DPF2, FOXP2, CUX1, JMJD1C, KRT6A, KCNE1, ZBTB18, CD40LG, KMT2C, COL3A1, AIFM1, LIPC, DMRT1, CEP41, IFT74, WBP2, ZNF41, EEF1A2, IFT27, MT-ND2, MMP13, FGF12, CATSPER2, HS6ST1, AHI1, IDS, GDF9, TNF, GBA1, MYRF, NLGN3, MINPP1, GP1BB, DLX6, RPGR, ANKS6, NPHP3, DICER1, ANOS1, RUNX2, COL6A2, ABL1, CDH20, COL13A1, B3GAT3, BBS4, RAB33B, TACR3, MMP25, DEAF1, ADSL, GJB3, NLGN4X, ETV5, SIM1, ATRX, LRAT, ZEB2, PRKRA, CDON, PLEKHM1, TGFA, GNPTAB, SEBOX, MAPT, TP53, ARID1B, BRCA1, NIPAL4, SETD5, H3-4, NRXN3, PIGV, BCL3, AIMP1, TGFB1, OPHN1, DLG1, WAS, SEMA3E, DLG5, NPHP1, PRPF3, ATRIP, PDE6D, VEGFA, FOXI1, KCNQ1, BHLHA9, LHX2, ERCC6, PUF60, PROKR2, SLC25A38, GIPC3, FLCN, GRHL2, TMEM70, CDSN, PHIP, DNAH17, CC2D2A, PDGFRB, MTR, OCA2, GRIA3, KCNQ4, PRDM5, MUTYH, ACTA2, SUCLA2, CASR, FCN3, BLTP1, LEF1, THADA, SLC12A2, FAM120C, KIT, CCNH, GABBR2, CACNA1S, EMC1, NR5A1, RBBP6, FANCA, PIGY, NOTCH3, NES, NSD2, CTC1, ALDH5A1, GNB1, ERF, PLS3, TAOK1, RXYLT1, SRPX2, IRF6, MAPK3, OTOGL, ACTA1, FGF4, HOXA1, FGD1, FLVCR2, IRF8, BCR, BRSK2, UBE2A, EXOSC5, ETFDH, TCF12, DNAH1, SERPINH1, MLH1, CFH, PCARE, HOXA11, SKIC3, ESRRB, TERT, DCC, BMP15, PCDHGC4, MED12L, ALX3, CWC27, DLG4, KRT14, APOB, TTC8, SOX3, TBX4, CLRN1, ADNP, MC4R, PIK3R1, LMNA, SIX2, LRP2, OCLN, KDM4B, SLC19A1, VLDLR, PITX1, MTM1, FYCO1, PIGC, KRT10, TUBB4A, CLDN1, FLVCR1, SMAD9, ABCA12, PRPS1, PURA, SLC2A10, IGF1, FGF10, PRPH2, PRKG1, H3-5, KRAS, NGF, TSEN2, GFAP, ATG5, TMPRSS4, PIGL, MYH3, SHOX, FSCN1, AIRE, TWIST1, BDNF, CYCS, AUTS2, LTBP1, PLP1, SP100, PAX1, HSPA9, GPC3, ERBB4, FBXO31, DSPP, GDNF, PHF6, EPHA4, AGO2, WDR35, FAF1, CNTNAP1, ADH1C, TBC1D32, GSK3B, IFT88, LAMB2, EXOSC3, KAT6B, TUBA8, SMARCAL1, HLA-DRB1, FSHR, FGFR3, RNASEH2A, DYNC2LI1, MYH9, KATNIP, POU1F1, PHOX2B, ACO2, GNRH1, TBX20, CFC1, PRSS35, MTHFD1, POLR1D, FOXE1, PLEKHA5, UPF1, IFT80, SPINK5, FUZ, IGBP1, SOX11, CYP26B1, SPRED2, GBP3, IFT52, SMO, TRIM36, SRA1, PGAP3, ATP7B, EYA4, ANKRD11, ZNF407, CIB1, SDHC, KCNK9, MIPOL1, GDF3, LONP1, SERPINB8, PAFAH1B1, GCH1, COL2A1, COL11A2, HCFC1, ULK1, KIF5C, AXL, MTHFR, CTNNB1, PIGW, WDR62, NRXN1, TENM3, FH, CYP26A1, ZBTB24, CBL, PDGFRA, NPHP4, TFE3, FANCC, ALDH3A2, KDF1, AHCY, COBLL1, SMARCA1, RARS2, NHEJ1, DNAI1, NODAL, MYH6, CRADD, EHMT1, GJA5, DIS3, TRIOBP, CACNA1C, PIK3CD, FGFRL1, SALL1, DHCR7, RIPPLY2, KDM6B, CEP152, BRCA2, FMN1, GAD2, EDC3, HMGA2, SLC19A2, TAB2, SPINT2, SNRNP200, UMOD, IDH1, ZNF141, USP9X, RESP18, DEPDC5, FGFR1, PPIB, CLTC, VHL, ALB, MT-ATP6, CCDC22, DLX1, B4GALT7, AFG3L2, CHMP1A, TUB, EPB41L1, MYOC, SLC26A4, TMC1, KMT2A, TSPAN12, TCOF1, CDKN1C, STIM1, DCDC2, CXCL8, KRT18, TRAPPC9, RPE65, HMCN1, UBR1, LAMB1, DLX2, PKD1, RBBP8, NGFR, GNB2, MVK, GSTM1, CDH11, MSH2, PHGDH, PRPF6, JARID2, MKKS, DGCR8, NFKBIA, RDH10, GALNS, YARS2, PLOD1, FREM2, RAPSN, SDHD, CSNK2B, MT-ND4L, LIMK1, SECISBP2, COL4A3, POMGNT1, LBR, TMEM216, ASL, SDHB, MAP2K1, JAG1, STK32B, RABIF, CFAP418, IFT54, AP3B1, COL5A2, IFT57, MCM7, ABCA1, HBB, GOSR2, SMARCC2, ZNF711, CNTLN, PIGA, TBX5, SYNE1, ACVR1, NLRP1, NARS2, PORCN, RNASEH2C, SPG11, E2F1, PDS5A, CYP27A1, LRP6, TUBB2B, INVS, DMXL2, EFTUD2, CDK5RAP2, SNRPB, CDH2, PIBF1, DCN, PLXND1, CRISPLD2, MEGF8, DKK1, DMP1, SPP1, MITF, PRPF31, SNX14, TYR, INPPL1, SYP, WASHC4, BBS10, TNC, NKX2-1, ZEB1, ATG7, NAA20, KIF1A, SUPT16H, MKS1, SCN2A, SP7, GMDS, ABCD1, POC5, AHR, ERBB2, KCNH1, MCM5, SMOC2, TBC1D24, CENPVL1, CEP19, CDK4, VAX1, GRM7, CDC73, MAB21L1, PNPLA6, CNGA3, HES7, WDR81, CUBN, MT-CO2, FGF2, HSPG2, FMN2, FLNC, KRT4, SRD5A3, SCN1A, GNRHR, BAG6, DLX5, ACTC1, PIEZO2, CIB2, CHKA, BRAF, ZFYVE26, TMPRSS3, RP1, CA2, TGM1, FOXA2, MICU1, DYNC2H1, SPI1, MET, BCL2, PDHA1, NKX2-6, CTLA4, IFT140, MED25, SLC9A7, SIX1, CCDC39, SEMA3A, PUS3, REST, IL1RAPL1, CUX2, TOPORS, LOC102723407, OR8J1, LEMD2, DOCK8, ADAMTSL4, BRD4, LGALS4, NSD1, B3GALNT2, CDC42, CERKL, BHMT, FANCB, FOXN3, RELN, FMR1, PRICKLE2, FGF17, IFT81, PLCB3, VCL, SPATA7, PDE1C, MAK, PRKACA, PRTG, SLC6A1, KRT74, YY1, PIWIL1, HSP90AA1, APEX1, LRP5, MC1R, PEX10, WNT3A, GATA3, STXBP1, ATXN3, PRPF8, CD27, SEPTIN9, DCHS1, CDH1, HSD17B10, ARFRP1, NECTIN1, GJA1, SNAI1, RAD50, OTUD7A, GLI3, RYR1, NECTIN4, SMS, STX18, GNPTG, POLR1A, HSD17B4, CDKN1B, SMC3, KCNJ16, KMT2B, TAF1B, SCN5A, PROM1, MYO15A, MCM4, PTCH2, TGFBR1, MRE11, NEK1, BCOR, NFKB1, WARS2, CBS, GRIN2A, CLN3, C2CD3, COL4A6, LCA5, HOPX, DLX3, POGZ, TFAP2B, RTEL1, GJA8, GBX2, GSDMC, LZTR1, RIC1, VAMP7, TNFSF11, NEXMIF, GOLGB1, TSR2, MMP2, ADAR, AHDC1, SDHAF2, NEK8, MT-ND5, BBS5, MAN1B1, DNMT3A, COL4A2, RAB23, TUG1, EDNRA, DUSP6, YWHAZ, PPP2R1A, RB1, TAF1, ATP2B2, AFF3, PMM2, PCSK1, ESRP1, P3H2, GREB1L, CYP1B1, CD4, COCH, RNF213, CHD8, SOX9, SMARCE1, FIGLA, BCL2L1, GRIK2, PERP, WNT10B, SCO2, IFITM5, ALG6, MID2, RECQL4, PRKD1, VDR, DYNC1I1, TECPR2, YWHAE, PAX9, PITX2, IDH2, P3H1, TRRAP, TPRN, ELP1, PGAP2, ERCC8, CFTR, GHRHR, LRTOMT, ADGRG1, NR2F2, RYK, PTCH1, UBTF, SKI, MAP1B, CACNA1E, VANGL2, RASA1, PQBP1, KRT13, WNT9B, FLNA, TNNI2, GSTT1, WHRN, KDELR2, GRXCR1, MAF, IKBKB, PSAP, PEX7, AMMECR1, KMT2D, GLI1, CCND1, TLR4, EARS2, MMACHC, MARVELD2, NFIB, ZC4H2, KRT17, SOX2, EDAR, PIK3CB, ABCB1, DISP1, ZNF81, TREX1, CD79A, GNAI3, FGF5, PISD, KLHL15, IGSF1, DNAH11, SYNGAP1, DKC1, CDKN2A, SPRY2, CRHR1, PIGP, NOS3, TRPM3, COL18A1, GABRG2, DCX, SMAD3, EYS, EMX2, ITPR1, TUBB, SPECC1L, MCPH1, ACTB, SDHA, NEK2, PCDH19, HUWE1, PERCC1, PLEC, POLR2F, SUFU, GRIN2B, CILK1, CPAP, PARP1, ALMS1, CLIC2, RPSA, PDSS2, CDH17, TULP1, USH1G, GUCA1A, PCLO, SLITRK6, H3C13, INPP5E, BRPF1, SIX3, SOS1, RPL3, FGF3, MYH11, CELSR1, RAC1, SLCO2A1, CREB3L1, CDH3, TULP3, SLC6A4, EVC, MATN1, GREM1, GANAB, ACHE, N4BP2, GLDC, H3C12, DACH1, CHST14, BRWD3, PHEX, SYT1, SCN8A, WBP11, ATM, PRSS12, BMP7, AFP, MT-ND4, THSD4, NOTCH1, IGF1R, CUL3, PROP1, ACBD5, RLIG1, ERMARD, SH2B1, MT-CYB, CYP4V2, CTNND1, WNT7A, EIF2AK3, FAM50A, POU3F4, SHOX2, TSHR, RPS6KA3, XRCC1, MAGEL2, SRCAP, AXIN2, FTO, TUBG1, KRIT1, NOG, POC1A, SMARCB1, GSDME, GPHN, RAB11A, RPL10, MBTPS2, PDE6A, ROCK1, TBX1, SETD2, TMEM256, ENG, BMP2, TECTA, HCCS, LHX4, DNAH8, RNF216, EGF, BICRA, FANCD2, KLF4, BHMT2, MT-CO3, LEFTY2, RARB, PTGS2, AKT3, FLNB, CPLANE1, KDR, EDNRB, TPPP, CEP63, CCND2, TPM3, PIGG, HERC1, NFIX, CCN2, ARSG, POU4F3, MDM2, NBEA, TOE1, HMX1, FGF6, CTR9, ACTG2
